Paper: PMC10527021
Source: Rummagene, which extracts columns of genes from supplementary tables. Genes are given as human symbols even where the study used another organism, and not in the table's order.

Column: biomolecules-13-01295.nxml--Name
Caption: MA, USA. The reaction mix was composed of Taqman Gene Expression Master Mix (see **Table 2**)  Genes used in this studyCLDN1CLDN2CLDN3CLDN5OCLNF11-RCGNTJP1TJP2CDH1VCLDSG2MYLKTBPRPL19ACTB
Genes (15): ACTB, CDH1, CGN, CLDN1, CLDN2, CLDN3, CLDN5, DSG2, MYLK, OCLN, RPL19, TBP, TJP1, TJP2, VCL
